Paper: PMC8540648
Source: Rummagene, which extracts columns of genes from supplementary tables. Genes are given as human symbols even where the study used another organism, and not in the table's order.

Column: ijms-22-11262.nxml--Antibody_Name
Caption: antibodies against VEGFA, VEGFR2, FSHR, CD34, HIF-1α, Keap1, Nrf2, HO-1, TUBA1A were listed in **Table 1**  The information of antibodies used in this researchVEGFAVEGFR2FSHRCD34HIF-1αTUBA1ANrf2HO-1Keap1
Genes (6): TUBA1A, KDR, FSHR, VEGFA, CD34, HMOX1
